Paper: PMC9314400 (part 16 of 19)
Source: Rummagene, which extracts columns of genes from supplementary tables. Genes are given as human symbols even where the study used another organism, and not in the table's order.

Column: 41467_2022_31950_MOESM8_ESM.xlsx-MAC_DMED_DEGs-Unnamed_0
Caption: the result in Supplementary Fig. 3d, Supplementary Fig. 4b, c, g, j, Supplementary Fig. **5**  Supplementary Dataset 5
Genes (1154): ABCA6, ABCC5, ABCD4, ABCF1, ABL2, ACAP2, ACP5, ACSL1, ACTA2, ACTB, ACTG1, ACTG2, ADAM17, ADAM28, ADAMTS1, ADAP2, ADGRE5, ADIRF, ADISSP, ADM, AFF4, AGFG1, AGO2, AGPAT4, AHNAK, AHR, AIF1, AIP, AKAP10, AKAP13, AKIRIN1, AKIRIN2, ALG13, ALOX5AP, AMD1, ANKRD13D, ANKRD28, ANKRD37, ANKRD44, ANP32A, ANP32B, ANTXR2, ANXA1, ANXA4, AP2S1, APEX1, APMAP, APOC1, APOD, APOL6, AREG, ARF4, ARF5, ARFGAP3, ARHGAP10, ARHGAP4, ARHGAP45, ARHGDIA, ARHGDIB, ARID5B, ARIH1, ARL14EP, ARL4A, ARL4C, ARL5B, ARL6IP5, ARL8B, ARMCX1, ARPC1B, ARPC3, ARPC4, ARRB2, ARRDC3, ATF3, ATF4, ATOX1, ATP13A3, ATP1A1, ATP1B3, ATP2A2, ATP2B1, ATP5F1A, ATP5F1E, ATP5MC2, ATP5ME, ATP5MF, ATP5MJ, ATP5MK, ATP5PO, ATP6AP2, ATP6V0E1, AZIN1, B2M, B3GNT5, B4GALT1, BAG3, BAZ1A, BCAR3, BCAS2, BCL2A1, BCL2L11, BCL3, BHLHE40, BIN1, BIRC3, BLNK, BLOC1S1, BLVRB, BNIP3L, BRI3, BRK1, BST2, BTAF1, BTF3, BTG1, BTG2, BTG3, BZW1, C11orf96, C1S, C5AR1, C5AR2, C9orf72, CACUL1, CALD1, CALHM6, CALM1, CAPG, CAPZA2, CAPZB, CARD16, CASP1, CAST, CAT, CAV1, CAVIN1, CCDC112, CCDC186, CCDC50, CCL13, CCL2, CCL3, CCL3L3, CCL4, CCL4L2, CCL8, CCN1, CCN2, CCND1, CCNH, CCNL1, CCRL2, CD14, CD1C, CD209, CD33, CD36, CD37, CD4, CD44, CD55, CD74, CD83, CD93, CDC42EP3, CDC42SE1, CDKN1A, CDV3, CEBPA, CEBPB, CEBPD, CEMIP2, CEP170, CFH, CFLAR, CGAS, CHD1, CHD2, CHML, CHMP1B, CHRAC1, CHSY1, CIAO2A, CIRBP, CIRSR, CITED2, CKB, CKLF, CKS2, CLEC10A, CLEC12A, CLEC7A, CLK1, CLN8, CMKLR1, CMTM3, CMTM6, CNN1, CNPY2, CNPY3, COL14A1, COL1A1, COL1A2, COL3A1, COL6A3, COMMD6, COMP, COPA, COPS9, COQ10B, CORO1A, CORO1C, COTL1, COX5A, COX6B1, COX7C, COXFA4L3, CPEB4, CPM, CREB5, CREBL2, CREM, CRIP2, CRTAP, CRYAB, CRYL1, CSF1R, CSK, CSNK1A1, CSRNP1, CSRP1, CST3, CSTB, CTDNEP1, CTNNB1, CTSB, CTSC, CTSD, CTSH, CTSL, CTSS, CTTNBP2NL, CX3CR1, CXCL16, CXCL2, CXCL3, CXCL8, CYB5D1, CYBA, CYBB, CYCS, CYP1B1, CYRIA, CYRIB, CYSLTR1, CYSLTR2, CYTH4, DAB2, DAD1, DBI, DCN, DCP1A, DDIT4, DDX17, DDX18, DDX21, DDX24, DDX27, DDX3X, DDX3Y, DDX5, DENND4A, DES, DHRS3, DIPK2A, DNAJA1, DNAJB1, DNAJB4, DNAJB6, DNMT1, DNTTIP2, DOK2, DOT1L, DPP7, DPT, DRAM2, DSE, DST, DSTN, DUSP2, DUSP5, DYNC1H1, DYNLL1, ECRG4, EEF1D, EEIG2, EGFL7, EGR1, EGR2, EGR3, EHD1, EIF1, EIF2AK4, EIF3D, EIF3G, EIF3H, EIF3J, EIF4A1, EIF4A3, EIF4E, EIF4EBP1, EIF4G2, EIF5, ELF1, ELL2, ELOB, EMD, EML4, EMP1, EMP3, EPAS1, EPB41L3, ERAP2, ERF, ERN1, ERP29, ESYT2, ETF1, ETS2, ETV3, EVI2B, EVL, EZR, F13A1, FABP5, FAM107B, FAM177A1, FAM53C, FAU, FBXO34, FCER1A, FCER1G, FCGBP, FCGR2B, FCGR3A, FES, FEZ2, FGFR1, FGL2, FHL1, FILIP1L, FKBP1A, FKBP5, FLI1, FLNA, FNIP2, FOSB, FOSL1, FOSL2, FOXK2, FOXO1, FOXO3, FPR1, FPR3, FRZB, FTH1, FTL, FUCA1, FUOM, FXYD1, FXYD5, FYB1, G0S2, GABARAPL1, GADD45B, GADD45G, GAPT, GAS6, GASK1B, GBP3, GEM, GIMAP1, GIMAP4, GIMAP6, GIMAP7, GK, GLA, GLIPR2, GLMP, GLRX, GLS, GLUD1, GLUL, GMFG, GNA13, GNAI2, GNAI3, GNAS, GNPDA1, GOLGB1, GPATCH2, GPNMB, GPR183, GPR34, GPR65, GPSM3, GPX4, GRB2, GRN, GSN, GSTK1, GTF2B, GTF3A, GUCY1A1, GYPC, GZF1, H1-10, H3-3A, H3-3B, HAPSTR1, HBA2, HBB, HBEGF, HCST, HEBP1, HECA, HELZ, HERPUD1, HES1, HES4, HEXIM1, HGSNAT, HHEX, HIC1, HIF1A, HIPK1, HIPK3, HIVEP1, HLA-A, HLA-C, HLA-DMA, HLA-DMB, HLA-DOA, HLA-DPA1, HLA-DPB1, HLA-DQA1, HLA-DQA2, HLA-DQB1, HLA-DRA, HLA-DRB1, HLA-DRB5, HNMT, HNRNPA0, HNRNPAB, HNRNPU, HPGDS, HRH1, HSD17B11, HSP90AA1, HSP90AB1, HSPA1A, HSPA1B, HSPA5, HSPA8, HSPA9, HSPB8, HSPD1, HSPH1, HVCN1, ICAM1, ID1, ID3, ID4, IDI1, IDS, IER2, IER3, IER5, IFI16, IFI27L2, IFI30, IFITM3, IFNGR1, IFNGR2, IFRD1, IGBP1, IGF1, IGFBP4, IGFBP5, IGFBP7, IL10, IL1A, IL1B, IL1RN, IL4R, IL6R, INSIG1, INTS6, IPMK, IQGAP2, IRAK2, IRF1, IRF2, IRF5, IRGQ, IRS2, ITGA5, ITGA8, ITGAX, ITGB2, ITPRIP, IVNS1ABP, JAML, JDP2, JMJD1C, JMY, JOSD1, JUNB, JUND, KBTBD8, KCNK6, KCNMA1, KCTD12, KCTD20, KDM6B, KIAA0930, KIF1B, KIF20B, KIF5B, KLF10, KLF2, KLF4, KLF6, KMT2E, KPNA4, KRTCAP2, LACC1, LACTB, LAIR1, LAMP1, LAMTOR1, LAMTOR2, LAMTOR4, LCP1, LCP2, LDLR, LGALS2, LGALS3, LGALS9, LHFPL2, LILRB3, LITAF, LMNA, LMO2, LMOD1, LONRF3, LPAR6, LPCAT1, LPCAT2, LPXN, LRRC8C, LRRFIP1, LSM4, LSM7, LSP1, LST1, LTC4S, LUM, LY6E, LYL1, LYVE1, LYZ, MACROH2A1, MAF, MAFF, MAFG, MAFK, MALT1, MAMDC2, MAN1A1, MAP1B, MAP1LC3B, MAP2K3, MAP3K1, MAP3K8, MAPK1IP1L, MAPK6, MAPKAPK2, MAPRE1, MAPRE2, MARCKS, MARCKSL1, MAT2A, MB21D2, MBP, MCAM, MCL1, MCRIP1, MDM4, MECP2, MED29, MERTK, METRNL, MGP, MGST2, MIDEAS, MIDN, MIS18BP1, MLF1, MMP2, MNDA, MPPE1, MRPL34, MRPL51, MRPS34, MS4A6A, MS4A7, MT-ATP6, MT-ATP8, MT-CO3, MT-CYB, MT-ND1, MT-ND2, MT-ND3, MTMR6, MXD1, MXD4, MYADM, MYC, MYDGF, MYH11, MYL12B, MYL6, MYL9, MYLIP, MYLK, MYO1F, MYO5A, MZT2B, NAA20, NAA38, NACA, NAGK, NAMPT, NASP, NCF1, NCF4, NCKAP1L, NDEL1, NDUFA1, NDUFA11, NDUFA13, NDUFA3, NDUFB1, NDUFB2, NDUFB7, NDUFC2, NEDD9, NEU1, NEXN, NFATC1, NFE2L2, NFIB, NFIL3, NFKB1, NFKB2, NFKBIA, NFKBID, NFKBIZ, NIBAN1, NICOL1, NISCH, NLRP3, NPC2, NPL, NQO2, NR1D2, NR3C1, NR4A1, NR4A2, NR4A3, NRARP, NRP1, NRP2, NSA2, NSL1, NUDT3, NUFIP2, NUP153, NUP58, OAZ1, ODC1, OFD1, OGFRL1, OLR1, OSM, OST4, OSTC, OTUD1, OTULINL, OXA1L, P2RX4, P2RY13, P2RY6, PABPC1, PALLD, PAPSS2, PCF11, PCOLCE2, PDE4B, PDGFB, PDIA6, PDLIM3, PDLIM7, PELI1, PEPD, PER1, PER2, PER3, PET100, PFDN5, PFKFB3, PGLS, PHACTR1, PHF20, PHLDA1, PHLDA2, PHLDB1, PI16, PIM3, PIP4P2, PKM, PLA2G15, PLAU, PLAUR, PLCG2, PLD3, PLD4, PLEKHA1, PLEKHG2, PLEKHO1, PLEKHO2, PLIN2, PLN, PLSCR1, PLXDC1, PMEPA1, PNP, PNPLA8, PNRC1, PNRC2, POLR1F, POLR2G, PPARD, PPDPF, PPIF, PPP1CA, PPP1CB, PPP1R10, PPP1R12B, PPP1R14A, PPP1R15A, PPP1R15B, PPP1R18, PPP3R1, PPP4R3A, PRDM1, PRDM8, PRMT9, PRNP, PRXL2C, PSAP, PSMB8, PSME1, PTGDS, PTGER2, PTGS2, PTPN1, PTPN6, PURB, PXDC1, PYCARD, RAB11FIP1, RAB13, RAB20, RAB21, RAB31, RAB32, RAB7B, RAC1, RAC2, RACK1, RALGDS, RAMP1, RANBP2, RARA, RARRES1, RASGEF1B, RASSF2, RASSF4, RASSF5, RB1, RBBP8, RBIS, RBM14, RBM39, RBM47, RBM8A, RC3H1, RCAN1, RCAN2, RCSD1, REL, RESF1, RETN, REV3L, RFX2, RGCC, RGS10, RGS18, RGS19, RGS2, RGS5, RHBDF2, RHOB, RHOC, RHOG, RHOU, RILPL2, RIT1, RLIM, RNASE6, RNF130, RNF135, RNF149, RNF19B, RP2, RPL10, RPL10A, RPL11, RPL12, RPL14, RPL15, RPL17, RPL18, RPL18A, RPL19, RPL22, RPL24, RPL26, RPL27, RPL28, RPL29, RPL30, RPL32, RPL34, RPL35, RPL35A, RPL36, RPL36A, RPL36AL, RPL37, RPL37A, RPL38, RPL39, RPL41, RPL7A, RPLP1, RPLP2, RPS10, RPS12, RPS14, RPS15, RPS15A, RPS18, RPS19, RPS2, RPS20, RPS21, RPS23, RPS24, RPS25, RPS26, RPS27, RPS27A, RPS28, RPS29, RPS3A, RPS4X, RPS4Y1, RPS6, RPS7, RPS9, RPSA, RRAD, RRP12, RTN4, RUNX3, RYBP, S100A4, S100A6, S100A9, SAMHD1, SAMSN1, SAT1, SAV1, SBDS, SCAMP2, SCML1, SCN1B, SCO2, SCPEP1, SDC2, SDC3, SDE2, SDF2L1, SEC11A, SEC24D, SELENOH, SELENOK, SELENOM, SEMA4A, SEMA6B, SERF2, SERINC5, SERPINB1, SERPINB9, SERPINE1, SERTAD1, SESN1, SET, SF3B5, SF3B6, SFPQ, SFRP2, SGK1, SGMS1, SGMS2, SH2B3, SH3BGRL3, SH3BP5, SHPRH, SIAH2, SIGLEC1, SIK3, SIPA1, SIPA1L1, SIRAL2, SIRT1, SKI, SKIL, SLAMF8, SLC19A2, SLC25A19, SLC25A33, SLC25A4, SLC25A44, SLC2A3, SLC31A2, SLC38A2, SLC3A2, SLC40A1, SLC7A5, SMAP2, SMIM26, SMTN, SNAP23, SNAPC1, SNCG, SND1, SNN, SNU13, SNX18, SNX3, SNX5, SNX6, SNX9, SOCS3, SOD2, SORBS1, SORBS2, SORBS3, SOX4, SP100, SPAG9, SPARCL1, SPART, SPCS1, SPG21, SPHK1, SPINT2, SPRY2, SPTY2D1, SQSTM1, SRA1, SRGN, SRRM2, SRSF2, SRSF3, SRSF7, SSR2, STAB1, STARD8, STAT3, STK40, STX11, STX4, STX7, SULT1A1, SUMO2, SUMO3, SYAP1, SYF2, SYK, SYNM, SYNPO2, TACC1, TAF13, TAGAP, TAGLN, TAGLN2, TALDO1, TAMALIN, TANK, TAX1BP3, TCOF1, TENT5A, TET2, TFRC, TGFB1I1, TGFBI, TGIF1, THAP2, THBD, THBS1, THEMIS2, TIMM13, TIPARP, TIPE2, TKT, TLNRD1, TLR1, TLR4, TM4SF1, TMA7, TMBIM4, TMED9, TMEM160, TMEM258, TMSB10, TMSB4X, TMT1A, TNF, TNFAIP3, TNFAIP8, TNFRSF10B, TNFRSF12A, TNFRSF1B, TNFSF10, TNFSF13B, TNRC6B, TNS1, TOB2, TOMM7, TOP1, TP53I11, TP53INP2, TPI1, TPM1, TPM2, TPM3, TPM4, TREM1, TRIB1, TRMT1, TSC22D1, TSC22D2, TSC22D3, TSPAN33, TSPO, TSPYL2, TTN, TUBA1A, TUBA1B, TUBA1C, TUBB, TUBB2A, TUBB4B, TUBB6, TWF2, TXN, TXN2, TXNIP, TYROBP, U2AF1, UBA52, UBC, UBE2D1, UBE2D3, UBE2L6, UBE2S, UBL5, UBXN1, UCP2, UQCC3, UQCR11, UQCRB, USP12, USP36, USP37, USP53, VAMP5, VAMP8, VAPA, VCPIP1, VEGFA, VEGFB, VIM, VMO1, VMP1, VPS28, VPS37B, VSIG4, VWF, WASHC4, WDR11, WDR45B, WDR83OS, WFDC2, WTAP, WWP1, XBP1, YBX3, YPEL2, YPEL3, YTHDF3, YWHAG, YWHAH, YWHAQ, YWHAZ, ZBTB1, ZBTB21, ZC3H12A, ZC3H12C, ZFAND5, ZFP36, ZFP36L1, ZFP91, ZFYVE16, ZMIZ1, ZNF267, ZNF331, ZNF524, ZNF652

Column: 41467_2022_31950_MOESM8_ESM.xlsx-MAC_non-DM_DEGs-Unnamed_0
Caption: the result in Supplementary Fig. 3d, Supplementary Fig. 4b, c, g, j, Supplementary Fig. **5**  Supplementary Dataset 5
Genes (632): A2M, AAK1, ABCA6, ABHD12, ACP5, ACSL3, ACTA2, ACTG1, ACTG2, ADAM17, ADAM28, ADAMTS1, ADAP2, ADGRE5, ADIRF, ADORA3, AFF3, AGFG1, AGPAT2, AHNAK, AHR, AIF1, AKAP13, AKAP9, ALCAM, ALOX5AP, ANKRD11, ANXA2, ANXA5, AOAH, AP1B1, AP2A2, AP2S1, APEX1, APOC1, APOD, APOE, ARHGAP25, ARID4A, ARID5B, ARL14EP, ARPC1B, ARPC3, ARRB2, ARRDC2, ATP5F1E, ATP6V1F, AXL, B4GALT1, BCAM, BEX3, BRD2, BRI3, BRK1, BST2, BTG2, C11orf96, C1QA, C1QB, C1QC, C3, C5AR1, CALCOCO2, CALD1, CALHM6, CAPG, CASK, CASS4, CAV1, CAV2, CAVIN3, CCDC146, CCDC3, CCL13, CCL2, CCL3, CCL4, CCL4L2, CCL8, CCN1, CCN2, CCND1, CD14, CD151, CD163, CD1C, CD36, CD59, CD81, CD83, CD9, CDC42EP3, CDK11A, CDK6, CDKN1B, CEBPA, CEBPB, CEBPD, CELF2, CFD, CFH, CILP, CITED2, CKB, CKLF, CLEC10A, CLEC4E, CLU, CMKLR1, CNN1, COL18A1, COL1A1, COL6A2, COL6A3, COLEC12, COMP, COPE, CORO1A, COTL1, CPE, CPM, CPT1A, CREB1, CREM, CRIP2, CRYAB, CSNK1A1, CSRP1, CSRP2, CST3, CSTB, CTSC, CTSH, CTTNBP2NL, CX3CR1, CXCL12, CXCL2, CXCL3, CXCL8, CYSLTR2, DAAM1, DBI, DCN, DDIT3, DDIT4, DDX39B, DES, DNAJB6, DNTTIP2, DOK2, DST, DSTN, DUSP1, DUSP23, DYNLL1, EBI3, ECRG4, EFHD2, EGFL7, EGR1, EIF2AK2, EIF4E, ELF1, ELF2, ELL2, EMILIN2, EMP3, ENO1, EPC1, EPM2AIP1, ERLEC1, ETS2, F13A1, FABP5, FADS1, FAM107A, FAM120A, FBLN1, FCER1A, FCGBP, FCGR2B, FCGR3A, FERMT3, FGD2, FGD6, FHL1, FILIP1L, FKBP5, FLNA, FNBP1, FOS, FOSB, FOXO3, FOXP1, FRMD4A, FRZB, FTL, FUS, FXYD1, GABPB1, GADD45B, GALM, GAS6, GATD3, GCC2, GFRA2, GIMAP7, GIMAP8, GMFG, GNAI3, GOLGB1, GPATCH2, GPATCH2L, GPNMB, GPR155, GPRC5C, GPSM3, GSN, GTF3A, GTPBP4, GUCY1A1, H2AX, H2AZ1, H3-3A, HACD3, HBA2, HBB, HBEGF, HCST, HERC5, HERPUD1, HES4, HEXA, HEXIM1, HHEX, HLA-A, HLA-B, HLA-DMA, HLA-DOA, HLA-DQA2, HLA-DQB1, HLA-DRA, HLA-DRB1, HNRNPUL1, HOOK3, HSPB1, HSPB6, HSPE1, HYAL2, ID2, IER2, IER3, IER5L, IFI27, IFI30, IFI44L, IFI6, IFIH1, IFIT1, IFIT2, IFIT3, IFITM2, IFITM3, IGFBP5, IGFBP6, IGFBP7, IL2RA, INKA2, INTS6, IPMK, IRAK3, IRF9, ISG15, ITGA8, ITGAM, ITGAX, ITM2A, ITM2C, ITPA, ITSN1, JAML, JDP2, JMJD1C, JUN, JUNB, KCNAB1, KCTD12, KIAA0930, KIF1B, KLF4, KLF6, KLF7, KLF9, KMT2A, KMT2E, LAIR1, LAPTM4A, LCP1, LDLR, LGALS1, LGALS3, LGALS3BP, LILRB1, LILRB4, LMO2, LMOD1, LONRF1, LPP, LSP1, LST1, LTC4S, LUM, LY6E, LY86, LYVE1, LYZ, MANF, MAP1B, MAPK1IP1L, MCAM, MCL1, MCRIP1, MDK, MDM2, MECP2, MED28, MFGE8, MFSD1, MGP, MIDN, MKNK1, MPC1, MPHOSPH8, MR1, MRC1, MRPL54, MS4A4A, MS4A7, MSN, MT-ATP6, MT-CO1, MT-CO2, MT-CO3, MT-CYB, MT-ND1, MT-ND2, MT-ND3, MT-ND4, MT-ND4L, MT-ND5, MT1E, MT1M, MT1X, MT2A, MX1, MX2, MYADM, MYH11, MYH9, MYL9, MYLK, MYOC, N4BP2L2, NBL1, NCF2, NCF4, NDRG2, NDUFB2, NEXN, NFIL3, NFKBIZ, NHERF2, NISCH, NKTR, NLN, NLRP3, NOTCH2, NR2F2, NR3C1, NR4A1, NR4A2, NUDT16, OAZ1, OSBPL8, OTUD1, P2RY13, P4HA1, PALLD, PAPSS1, PARP14, PARP9, PARVB, PCBP1, PCBP2, PCM1, PCMTD1, PDE5A, PDGFB, PDK4, PELI1, PER1, PFKFB3, PFN1, PHACTR1, PHF20, PHF5A, PHIP, PIK3IP1, PIK3R1, PKIB, PKN2, PLA2G2A, PLAC9, PLAU, PLEC, PLEKHO2, PLIN2, PLK2, PLN, PLPP3, PLTP, PLXDC1, PMAIP1, PMP22, PNPLA8, PNRC2, POGZ, POLR2A, POLR2J3, PPDPF, PPP1CA, PPP1R12B, PPP1R14A, PPP1R15A, PRMT2, PRPF38B, PRRC2C, PSAP, PSME1, PSME2, PTGDS, PTN, PTPN6, PURA, PYCARD, RAB32, RABGAP1L, RAMP2, RARRES1, RASD1, RASSF4, RBM3, RBM39, RBM47, RBPJ, RCAN2, REL, RERE, RERGL, RETN, RGCC, RGS1, RGS10, RGS2, RGS5, RHBDF2, RHOB, RHOG, RIGI, RILPL2, RIT1, RNASE1, RNF144B, RNF169, RNF213, RNH1, RNMT, RNPC3, ROCK1, RPL26, RPL27A, RPL31, RPL7L1, RPS26, RPS6KA3, RRAS, RSAD2, RSF1, RSRP1, S100A10, S100A11, S100A4, S100A6, S100A9, SAMD9L, SAP30, SASH1, SAT1, SBDS, SCN9A, SDF2L1, SEC62, SELENOM, SELENOP, SELENOW, SERPINA1, SERPINB9, SERPINF1, SERPING1, SESN1, SFMBT2, SGMS1, SH3BGRL3, SH3BP5, SIAH2, SKIL, SKP1, SLA, SLC16A3, SLC1A3, SLC25A3, SLC31A2, SLC38A2, SLPI, SMAP2, SMTN, SNCG, SNW1, SNX13, SOD3, SON, SORBS2, SPAG9, SPARCL1, SPATS2L, SPI1, SPOP, SPTLC2, SRGAP2, SRGAP2B, SRGN, SRSF10, SRSF2, SRSF5, SRSF7, STAB1, STIM2, STX11, STX4, SUCNR1, SUSD6, SYAP1, SYMPK, SYNM, TAF1D, TAGLN, TAMALIN, TAOK3, TCF7L2, TCN2, TCOF1, TFAM, TGFBI, THBD, THEMIS2, THRA, THUMPD1, TIMP3, TIPARP, TLR5, TMEM134, TMEM37, TMSB10, TMSB4X, TNFAIP3, TNFRSF11A, TNS3, TOB2, TPM1, TPM2, TRADD, TRIB1, TRIM22, TRIM56, TRMT10C, TSC22D1, TSC22D3, TSPO, TTYH3, TUBA1A, TUBA1B, TUBB, TUT4, TWF2, TXNIP, UBE2D1, UQCC5, USF1, USP36, USP4, USP53, UTP3, VAMP2, VAMP8, VAPA, VCAM1, VIM, VOPP1, VSIR, WAC, WASF2, WBP1L, WDFY2, WLS, XAF1, YBX1, YME1L1, YWHAH, ZBTB16, ZFHX3, ZFP36L1, ZFYVE21, ZKSCAN1, ZMAT1, ZNF207, ZNF217, ZNF24, ZNF281, ZNF37A, ZNF397, ZNF562, ZNF621

Column: 41467_2022_31950_MOESM8_ESM.xlsx-CC_EC_DMED_DEGs-Unnamed_0
Caption: the result in Supplementary Fig. 3d, Supplementary Fig. 4b, c, g, j, Supplementary Fig. **5**  Supplementary Dataset 5
Genes (572): ABCB1, ABHD6, ACKR1, ACKR3, ACKR4, ACTA2, ACTB, ACTG1, ACTG2, ADAM15, ADAMTS1, ADAMTS9, ADGRF5, ADGRG6, ADIRF, ADRB2, AGPAT2, AKAP12, AKAP13, AKR1C1, AKR1C2, AKR1C3, ALDH1A2, ALDH6A1, AMD1, ANGPTL2, ANXA1, APOD, APOLD1, AQP1, AQP3, AREG, ARF5, ARFGAP3, ARHGAP26, ARHGDIA, ARID5A, ARID5B, ARL4A, ARL5B, ARPC2, ARRDC3, ATF3, ATF4, ATP1A1, ATP1B3, ATP2B1, ATP5F1E, ATP5MC3, ATP5ME, B2M, B4GALT1, B4GALT5, BAG3, BAIAP2, BBLN, BCL3, BHLHE40, BMP4, BRD2, BTG2, BTN3A2, BZW1, C11orf96, C2CD4B, CA5B, CALCRL, CALD1, CALM1, CALM2, CAMTA1, CARHSP1, CAV2, CCL14, CCL2, CCN1, CCN2, CCND1, CCNL1, CD200, CD320, CD55, CD59, CD74, CD9, CDC37, CDC42, CDC42EP3, CDH11, CDH13, CDKN1A, CEBPB, CEBPD, CELF2, CEMIP2, CFD, CFH, CFL1, CHRM3, CHSY1, CKB, CLDN10, CLDN5, CLIC1, CLU, CNN1, COBLL1, COL12A1, COMMD6, COPRS, CORO1C, CPE, CREB5, CREM, CRIM1, CRIP1, CRIP2, CRTAC1, CRYAB, CSF3, CSRNP1, CSRP2, CXCL2, CYCS, DAAM1, DDR2, DDX21, DDX3X, DDX3Y, DDX5, DEMA1, DEPP1, DES, DIAPH1, DIPK2B, DKK3, DLC1, DNAJA1, DNAJB1, DPYSL3, DUSP2, DUSP5, DYNLL1, EFEMP1, EFHD2, EFNB2, EGLN3, EGR1, EGR2, EGR3, EIF1, EIF4A1, EIF4G2, ELF1, ELOB, EMCN, EMP1, ENDOD1, ENTPD1, ERAP2, ESYT2, ETS1, EVA1C, EVL, F8, FAM107A, FAM107B, FAM167B, FAM177A1, FAM43A, FBN1, FBXO34, FDX1, FGF2, FGR, FILIP1L, FKBP11, FKBP5, FLI1, FLNA, FLRT2, FLT1, FOS, FOSB, FOSL1, FOSL2, FOXC1, FOXC2, FUS, FXYD5, GADD45B, GALNT15, GAPDH, GBP4, GGT5, GIMAP1, GIMAP2, GIMAP4, GIMAP6, GIMAP7, GIMAP8, GJA4, GLUD1, GLUL, GPATCH2, GPR146, GPRC5A, GPX4, H2AX, H3-3A, H3-3B, HAPLN3, HBB, HBEGF, HEG1, HES4, HHEX, HIPK3, HLA-A, HLA-DPA1, HLA-DQA2, HLA-DQB1, HLA-DRB1, HLA-DRB5, HNRNPA0, HNRNPA2B1, HNRNPAB, HRCT1, HSP90AA1, HSP90AB1, HSPA1A, HSPA1B, HSPA5, HSPA8, HSPB8, HSPH1, HYAL2, ICAM1, ID1, IER2, IER5, IER5L, IFI27, IFITM1, IFRD1, IGFBP2, IGFBP4, IGFBP5, IGFBP6, IL33, IL33R, IL4R, IMP3, INHBB, INMT, INPP1, INSIG1, IRF1, IRF2BP2, ISG20, ITGA5, ITGA6, ITM2A, ITPKC, ITPR1, ITPRID2, ITPRIP, JAG1, JDP2, JMJD1C, JUNB, JUND, JUP, KCTD12, KDM6B, KIT, KLF10, KLF13, KLF4, KLF9, KRAS, KRT18, KRTCAP2, LCN6, LDB2, LDHA, LDLR, LIFR, LIMS2, LMCD1, LMNA, LRATD1, LRRFIP1, LSR, LYL1, LYST, MAFB, MAFF, MALL, MAP1B, MAP1LC3B, MAT2A, MCAM, MCL1, MEDAG, MEF2A, MET, MFSD6, MIDN, MIF, MINDY4, MLF1, MMRN1, MRAS, MRPL51, MT-ATP6, MT-CO2, MT-CO3, MT-CYB, MT-ND1, MT-ND2, MT-ND3, MT-ND4, MT-ND4L, MT-ND5, MT1E, MT2A, MTRF1L, MYADM, MYC, MYH11, MYL12A, MYL9, MYLK, MYOC, NAA38, NAMPT, NBL1, NCOA7, NDRG1, NDUFA3, NDUFB1, NECTIN2, NEDD9, NES, NFATC1, NFATC2, NFE2L2, NFIA, NFIB, NFKBIA, NFKBID, NFKBIZ, NHERF2, NKTR, NOLC1, NOSTRIN, NPC2, NR2F2, NR4A1, NR4A2, NRARP, NRGN, NRN1, NRP2, NUAK1, NUDT4, NUFIP2, OAZ1, ODC1, PACSIN2, PALLD, PALMD, PCDH12, PDCD4, PDLIM1, PDLIM2, PDLIM3, PDLIM4, PDLIM5, PER1, PER2, PER3, PGM2L1, PHLDA1, PIK3R3, PIM3, PITPNC1, PLAAT3, PLAAT4, PLAUR, PLCG2, PLEKHG1, PLEKHO2, PLK3, PLPP1, PLSCR4, PLXNA2, PMP22, PNP, PNRC2, PODXL, PPFIBP1, PPL, PPP1R14A, PPP1R15A, PPP1R15B, PRDX5, PROX1, PRSS23, PSMB9, PTGDS, PTGS2, PTMA, PTP4A3, PXDC1, RAB38, RALGDS, RAMP3, RAN, RAPH1, RASA4, RASD1, RFK, RGCC, RGS16, RGS5, RHOB, RHOC, RND1, ROBO4, RPGR, RPL17, RPL27, RPL27A, RPL30, RPL36, RPL37, RPL37A, RPL38, RPL39, RPL41, RPS15A, RPS21, RPS24, RPS27, RPS27L, RPS28, RPS29, RPS3A, RTN4, RUNDC3B, RUNX1T1, S100A10, S100A11, S100A13, SBDS, SCARA3, SELE, SELENOK, SELENOM, SELENOP, SELP, SEMA4A, SERPINB1, SERPINE1, SERTAD1, SESN3, SFPQ, SGK1, SH3BGRL3, SHC2, SIRAL2, SKIL, SLC12A2, SLC25A25, SLC2A3, SLC38A2, SLC3A2, SLCO2A1, SLK, SMAD1, SMOC1, SNAI1, SNCA, SOCS3, SOD2, SORBS1, SOX18, SOX7, SPAG9, SPARC, SPARCL1, SPATA13, SPCS3, SPHK1, SPRY1, SPRY4, SRGN, ST6GAL1, STAT3, STC1, STING1, STOM, STXBP6, SYNE1, SYNM, SYNPO2, TACC1, TAGLN, TAGLN2, TAMALIN, TES, TFF3, TGM2, THBD, TIMP1, TIMP3, TIPARP, TIPE3, TM4SF1, TMBIM1, TMSB10, TMTC1, TNFRSF10D, TNFRSF12A, TNFSF10, TNXB, TOMM7, TPM1, TPM2, TPM3, TPM4, TPST2, TRIB1, TSC22D1, TSC22D2, TSC22D3, TSHZ2, TSPYL2, TUBA1A, TUBA1C, TUBB2A, TUBB4B, TUBB6, TXN, UAP1, UBC, UBE2D3, UBE2S, UPP1, UQCRB, USP8, VAMP5, VPS37B, VSIR, VWA1, VWF, WFS1, WIPF3, WSB1, YBX3, YPEL2, YPEL3, YWHAH, YWHAZ, ZC3HAV1, ZFP36, ZFP36L2, ZNF331, ZNF521, ZYX

Column: 41467_2022_31950_MOESM8_ESM.xlsx-CC_EC_non-DM_DEGs-Unnamed_0
Caption: the result in Supplementary Fig. 3d, Supplementary Fig. 4b, c, g, j, Supplementary Fig. **5**  Supplementary Dataset 5
Genes (683): A2M, ABCB1, ABCG2, ACBD3, ACKR1, ACKR3, ACKR4, ACTA2, ACTB, ACTG1, ACTN1, ADAMTS1, ADAMTS4, ADAMTS9, AFF4, AKAP12, AKAP13, AKAP9, AKIRIN1, AKR1C2, AKR1C3, AMD1, ANKRD11, ANXA1, ANXA2, AP1S2, APOLD1, AQP3, ARF6, ARGLU1, ARHGAP26, ARHGDIB, ARID4B, ARID5A, ARID5B, ARL2, ARL5B, ARRDC3, ATF3, ATP1A1, ATP2B1, ATP5F1E, ATP5MC3, ATP6V0E1, ATRX, B2M, B3GNT5, BAG3, BAG5, BAIAP2, BAZ2B, BBLN, BBX, BCAP31, BCL3, BCL6B, BCLAF1, BHLHE40, BLCAP, BMP4, BMX, BPTF, BRI3, BST2, BTG1, BTG2, BTG3, BZW1, C11orf96, C21orf91, C2CD4B, CALCRL, CAP1, CASKIN2, CAV2, CAVIN2, CCDC141, CCDC3, CCDC68, CCL14, CCL2, CCN1, CCN2, CCND1, CCND3, CCNH, CCNL1, CD151, CD200, CD55, CD63, CD74, CD83, CD9, CDC37, CDC42, CDC42EP2, CDC42EP3, CDC42EP4, CDC42EP5, CDC42SE1, CDH13, CDKN1A, CDKN2D, CEBPD, CEBPZ, CEMIP2, CERT1, CFAP20, CFD, CFL1, CHD1, CHSY1, CNN1, CNPY2, COCH, COL18A1, COPRS, COQ10B, COXFA4, CREB5, CREM, CRIM1, CSF3, CSNK1E, CSRNP1, CST3, CTSC, CTSH, CWC25, CYCS, DDIT4, DDR2, DDX21, DDX24, DDX3X, DDX3Y, DDX5, DEPP1, DIS3, DKK3, DLC1, DNAJA1, DNAJB1, DNAJB9, DNASE1L3, DNTTIP2, DPH3, DUSP2, DUSP5, EDF1, EDN1, EEF1B2, EFEMP1, EGLN3, EGR1, EGR2, EGR3, EHD4, EIF1, EIF1B, EIF2AK2, EIF3G, EIF4G2, EIF5, ELF1, ELOC, EMP1, ENAH, ENG, ENTPD1, ETF1, ETS1, FAM107A, FAM110D, FAM133B, FAM167B, FBLN2, FGFR1OP2, FILIP1L, FIS1, FKBP5, FLRT2, FLT1, FMO2, FOSB, FOSL1, FOSL2, FOXC1, FOXO3, FOXP1, FTL, FUS, FXYD6, GADD45A, GADD45B, GALNT1, GARRE1, GBP2, GIMAP1, GIMAP4, GIMAP6, GIMAP7, GIMAP8, GJA1, GJA4, GLUL, GNAI3, GNG4, GOLGA8A, GOLGB1, GPR146, GPX4, GSDMD, GUCY1A1, GUK1, H1-10, H2AX, H3-3A, H3-3B, HAPLN3, HBB, HBEGF, HEBP1, HEG1, HELZ2, HES4, HHEX, HIC1, HIPK3, HLA-A, HLA-C, HLA-DMA, HLA-DPA1, HLA-DPB1, HLA-DQA1, HLA-DQA2, HLA-DQB1, HLA-DRA, HLA-DRB5, HLA-F, HLF, HMGN2, HNRNPA0, HNRNPA2B1, HNRNPA3, HNRNPC, HNRNPH3, HNRNPM, HNRNPU, HOXD8, HPCAL1, HRCT1, HS3ST1, HSP90AA1, HSP90AB1, HSPA1B, HSPA8, HSPG2, HYAL2, ICAM1, ID1, ID3, IER2, IER5, IFI27, IFI44L, IFI6, IFIT1, IFIT3, IGF1, IGFBP2, IGFBP3, IGFBP4, IGFBP5, IGFBP6, IGFBP7, IL32, IL33, IL6ST, IMP3, INHBA, INHBB, INMT, INPP1, INSIG1, INSR, IQGAP1, IRAK3, IRF1, IRF2BPL, IRF7, IRF9, ITGA2, ITGA6, ITGA9, ITM2A, ITPKC, ITPRIP, JAG1, JDP2, JMJD1C, JUNB, JUND, KBTBD2, KCTD12, KDM6B, KHDRBS1, KIAA0040, KIF5B, KLF10, KLF13, KLF2, KLF4, KLF6, KLF7, KLF9, KMT2A, KMT2E, KPNA4, KRAS, LAMB1, LCN6, LDLR, LGALS3, LGALSL, LIFR, LIMCH1, LMCD1, LMNA, LMO2, LPL, LRATD1, LRRFIP1, LSR, LUZP1, MAFB, MAFF, MAP1LC3B, MAP3K8, MAPK1IP1L, MARCKS, MAT2A, MCL1, MDFIC, MEDAG, MEF2C, MEST, MGP, MIDEAS, MIDN, MINDY2, MINDY4, MLF1, MMRN1, MPZL2, MRPL51, MRPS26, MRTFB, MSX1, MT-ATP6, MT-CO1, MT-CO2, MT-CO3, MT-CYB, MT-ND1, MT-ND2, MT-ND3, MT-ND4, MT-ND4L, MT-ND5, MT1A, MT1E, MT1M, MT1X, MT2A, MTRF1L, MX1, MYADM, MYC, MYH11, MYH9, MYL12B, MYOC, MZT2B, NACA, NAMPT, NASP, NBL1, NCOA7, NDRG1, NDUFB7, NECTIN2, NEDD9, NES, NET1, NFATC1, NFATC2, NFE2L2, NFIL3, NFKBIA, NFKBID, NFKBIZ, NHERF2, NKTR, NNMT, NOP53, NOSTRIN, NPC2, NPNT, NR4A1, NR4A2, NRARP, NRP2, NUAK1, NUCLEOLIN, NUFIP2, NUPR1, NXT1, OAZ1, ODC1, OLFM1, PACSIN2, PARK7, PCDH12, PCF11, PCM1, PDGFA, PDK4, PDLIM2, PDLIM4, PDLIM5, PECAM1, PELI1, PELO, PER1, PER2, PERP, PFDN5, PHLDA1, PIK3C2G, PIK3R3, PIM1, PLAAT3, PLAAT4, PLAUR, PLCB4, PLEKHG1, PLEKHO2, PLK2, PLK3, PLPP1, PLSCR4, PLVAP, PMP22, PNISR, PNP, PNRC2, PODXL, POLE4, PPDPF, PPFIBP1, PPP1CB, PPP1R15A, PPP1R15B, PRCP, PRDX5, PROX1, PRRC2C, PRSS23, PSMB3, PSMB8, PSMB9, PSME2, PTGDS, PTGS2, PTMA, PTMS, PTPN12, PTPN14, PXDC1, RAB21, RAB38, RAB5A, RALGDS, RAPH1, RASA4, RASSF9, RB1CC1, RBBP6, RBM25, RBM39, RBMS3, RBP1, RDX, REL, RERGL, REXO2, RGCC, RGS16, RGS5, RHOU, RND1, RNF19A, ROBO4, RORB, RPL10, RPL11, RPL15, RPL18, RPL18A, RPL19, RPL23A, RPL27, RPL27A, RPL29, RPL3, RPL32, RPL36AL, RPL7A, RPLP1, RPS12, RPS14, RPS18, RPS19, RPS19BP1, RPS2, RPS24, RPS26, RPS27L, RPS3, RPS4X, RPS9, RRAGC, RTN4, RUNDC3B, RYBP, S100A13, S100A16, S100A6, SBDS, SDCBP, SEC11A, SEC14L1, SELE, SELENOK, SELENOW, SEMA6B, SERPINB1, SERPINE1, SERTAD1, SERTAD3, SFPQ, SGK1, SKIL, SLC12A2, SLC1A5, SLC25A25, SLC2A3, SLC3A2, SLCO2A1, SLK, SMARCA5, SMTN, SNAI1, SNCA, SNCG, SOCS2, SOCS3, SOD2, SON, SOX17, SOX18, SPAG9, SPARC, SPATA2L, SPOCK1, SPRY1, SPTY2D1, SRGN, SRRM2, SRSF10, SRSF5, SSH1, ST6GAL1, ST6GALNAC3, STAB1, STAT3, STC1, STOM, STX11, STXBP6, SVIL, SYNCRIP, SYNE1, SYNM, SYNPO, TACC1, TAF13, TAF7, TAMALIN, TES, TGFBR2, THBD, THSD4, THSD7A, TIMP1, TIMP3, TIPARP, TIPE3, TJP1, TLE4, TMEM165, TMEM205, TMEM70, TMEM98, TMSB4X, TNFAIP3, TNFRSF10D, TNFRSF12A, TNFSF10, TOMM7, TOPORS, TPM1, TPM2, TPM3, TPM4, TPR, TPST2, TPT1, TRA2B, TRIB1, TSC22D1, TSC22D2, TSHZ2, TSPAN5, TSPO, TSPYL2, TSSC4, TTN, TUBA1A, TUBA1C, TUBB, TUBB4B, TUBB6, TUSC1, TXN, UBC, UBE2D3, UBE2J1, UGCG, UPP1, USP12, UTP3, UTRN, UXT, VAMP2, VAMP5, VAPA, VASP, VEZF1, VGLL4, VPS37B, VSIR, VWF, XAF1, XBP1, YBX3, YPEL2, YTHDC1, YWHAH, YWHAQ, YWHAZ, ZBED6, ZBTB16, ZC3H12A, ZC3HAV1, ZEB1, ZFAND5, ZFP36, ZFP36L1, ZNF791, ZNFX1

Column: 41467_2022_31950_MOESM12_ESM.xlsx-C1FB_non-DM_DEGs-Unnamed_0
Caption: framework of fibroblast lineage, we first combined our CCFB with the fibroblast dataset from **9**  Supplementary Dataset 9
Genes (656): ACAA2, ACKR3, ACTA2, ACTB, ACTG1, ACTG2, ACTN1, ADAMTS1, ADAMTS6, ADGRL3, ADH1B, ADH1C, ADM, AFF4, AHNAK, AHNAK2, AIF1L, AK1, AKAP12, AKAP9, AKIRIN1, AKR1C2, AMD1, AMER2, ANKRD35, ANKRD37, ANXA2, ANXA4, AOC3, APOC1, APOD, APOE, APP, AQP1, ARF6, ARGLU1, ARHGAP20, ARHGAP28, ARID5A, ARID5B, ARL2, ARL4A, ARPC1B, ASS1, ATF3, ATP1A2, ATP2B1, ATP5MJ, B2M, B3GNT5, B4GALT1, BAG2, BBLN, BBX, BCL2, BCL6, BDKRB2, BEX3, BGN, BHLHE41, BLVRB, BMPER, BRI3, BTG1, BTG2, BTG3, BZW1, C11orf96, C1QTNF1, C1R, C3, CA3, CALD1, CAPG, CAVIN1, CAVIN3, CBR3, CCDC71L, CCDC80, CCL2, CCN1, CCN2, CCN5, CCND2, CCNG2, CCNL1, CD248, CD34, CD74, CD79B, CD9, CDC42EP4, CDKN1A, CEBPA, CEBPB, CEBPD, CES1, CFH, CFL2, CHD1, CHMP1B, CHPT1, CHST2, CILP, CIMAP1B, CITED2, CLEC11A, CLIC1, CLIC2, CLTA, CLU, CNN1, CNN2, CNN3, CNTN4, COL14A1, COL15A1, COL18A1, COL1A1, COL4A2, COL4A5, COL6A3, COMMD6, COMP, COPRS, CPAMD8, CPE, CPM, CRABP2, CREB5, CRELD1, CREM, CRIP1, CRIP2, CRISPLD2, CSKMT, CSRNP1, CSRP1, CSRP2, CSTB, CUTA, CXCL12, CXCL14, CYBRD1, CYCS, CYGB, CYP1B1, DACH1, DDIT3, DDIT4L, DDR2, DDX17, DDX21, DDX24, DDX3X, DDX3Y, DDX5, DEFB1, DENND2B, DLX5, DNAJA1, DNAJB4, DPT, DRAP1, DST, DUSP1, DUSP5, DUSP6, DUSP8, DYNLL1, EBF1, ECM1, EDF1, EDIL3, EEF1B2, EEF1D, EFNB2, EGR1, EGR2, EGR3, EIF1, EIF3G, EIF5, ELL2, ELOB, EMCN, EMP1, EMP3, ENO1, ENPP1, ENPP5, EOGT, EPAS1, EPS8, ERRFI1, ETS2, EVA1B, EZR, FAM133B, FAM53C, FAS, FBLN2, FBLN5, FERMT2, FEZ1, FGF10, FGFR2, FIBIN, FILIP1L, FKBP5, FN1, FOS, FOSB, FOSL2, FST, FSTL1, FTH1, FTL, FZD7, G0S2, GABARAPL1, GADD45A, GADD45B, GADD45G, GADD45GIP1, GALNT1, GAS1, GAS6, GAS7, GATD3, GBP1, GBP2, GCHFR, GEM, GLIPR1, GLUL, GOLGA8B, GOLGB1, GPC4, GPNMB, GPX1, GPX4, GSN, GSTM5, GXYLT2, H2AZ1, H3-3B, H4C3, HAS2, HBA2, HBB, HCFC1R1, HES1, HEXIM1, HEY1, HIF1A, HLA-A, HLA-C, HLA-DRA, HLA-DRB1, HMCN2, HNRNPA0, HOOK1, HOXA10, HOXA13, HS3ST1, HSD11B1, HSD11B2, HSPA1B, HSPA5, HSPB6, HSPE1, HSPG2, HTRA1, ID1, ID2, IER3, IER5L, IFI27L2, IFI6, IGF1, IGFBP4, IGFBP5, IGFBP6, IGFBP7, IGSF21, IL17D, IMP3, INTS6, IRF1, IRF2BP2, IRF2BPL, ITGA5, ITGBL1, ITPKC, ITPRIPL2, JUNB, JUND, KANK2, KCTD12, KERA, KLF10, KLF2, KLF3, KLF4, KLF5, KLF6, KLF7, KLF9, KLHL15, LAMB2, LBR, LDHA, LDLR, LEPR, LGALS3, LIFR, LIMA1, LMCD1, LMNA, LMOD1, LPAR1, LRP1, LRRC17, LRRFIP1, LRRN3, LRRN4CL, LSM2, LSP1, LTBP1, LTBP2, LTBP4, MAFF, MAGED2, MAP1A, MAP1LC3B, MAPRE1, MARCKSL1, MAT2A, MATN2, MCL1, MDK, MFAP4, MFAP5, MGLL, MGP, MIDEAS, MIDN, MLF1, MMP19, MRC2, MRPS26, MRPS34, MSX1, MT-ATP6, MT-CO1, MT-CO2, MT-CO3, MT-CYB, MT-ND1, MT-ND2, MT-ND3, MT-ND4, MT-ND4L, MT-ND5, MT1A, MT1E, MT1M, MT1X, MT2A, MTUS1, MXRA5, MYADM, MYC, MYH11, MYL12A, MYLK, MYO5B, MYOC, N4BP2L2, NACA, NAMPT, NAV1, NAV3, NCOA7, NDRG2, NDUFB7, NECTIN2, NEGR1, NET1, NEXN, NFIA, NFIL3, NFIX, NFKBIZ, NME4, NOP53, NOVA1, NPC2, NPNT, NPR1, NR1D1, NR2F2, NR4A1, NR4A2, NR4A3, NRDC, NRIP1, NUDT4, OASL, ODF2L, OLFML2B, OSR1, PAK3, PALLD, PAM, PARM1, PCDH18, PCDH9, PCOLCE2, PDCD4, PDE4B, PDE4D, PDE4DIP, PDE8B, PDGFRA, PDGFRL, PDK4, PDLIM2, PDLIM3, PEMT, PER1, PER2, PERP, PFDN5, PGF, PGM2L1, PGM5, PGRMC1, PHACTR2, PHGDH, PHLDA1, PHLDA3, PHLDB2, PI15, PI16, PID1, PIK3R1, PIM1, PKM, PLA2G2A, PLAC9, PLCL2, PLEC, PLEKHO1, PLIN1, PLP2, PLPP3, PLXDC2, PNRC1, POLE4, PPDPF, PPL, PPM1L, PPP1CB, PPP1R12B, PPP1R15A, PPP1R15B, PPP2CB, PRDX5, PRELP, PRKAR1A, PRRX1, PRRX2, PRSS23, PRXL2A, PSMB6, PTGDS, PTGFR, PTGS2, PTN, PXDC1, PYCARD, RAB11FIP2, RAB13, RAB34, RACK1, RAD21, RAMP2, RANBP3L, RARG, RARRES1, RASD1, RASL12, RASSF9, RB1CC1, RBM39, RBM8A, RBMS3, RERGL, REXO2, RFLNB, RGS10, RGS3, RGS5, RHOB, RHOBTB3, RORB, RRAS, RSL1D1, RSPO2, RTN4, RWDD1, S100A10, S100A11, S100A13, S100A4, S100A6, S100B, SAA1, SARAF, SAT1, SAV1, SBDS, SC5D, SCARA5, SCUBE2, SELENOP, SERPINF1, SERTAD1, SERTAD4, SESN3, SFPQ, SH3BGRL3, SIRAL2, SIX1, SLC19A2, SLC25A25, SLC25A37, SLC2A3, SLC38A2, SMARCA1, SMOC1, SMYD4, SNCG, SOCS3, SOD2, SOD3, SON, SORBS2, SORBS3, SOX4, SPARC, SPARCL1, SPATS2L, SPOCK3, SPON2, SPRY1, SQSTM1, SRD5A2, SRF, SRSF5, SRSF7, SSR3, STAT3, STC1, STMN1, STX12, SULF1, SYNE1, SYNE3, SYNPO2, SYT1, TAGLN, TAGLN2, TBX3, TCEAL1, TCEAL4, TCEAL9, TFPI, TGFB2, TGFBR1, TGM2, THBS1, THY1, TIMP2, TIPARP, TIPE3, TLE4, TLE5, TMC5, TMED5, TMEM100, TMEM140, TMEM165, TMEM176A, TMEM176B, TMEM215, TMSB10, TNFRSF12A, TNXB, TOMM7, TOP1, TOPORS, TPM1, TPM2, TPM4, TRA2A, TRA2B, TRAPPC2L, TRIB1, TRIM38, TRIM47, TRIM9, TSC22D2, TSPAN3, TSPAN8, TSPO, TSPYL1, TSPYL2, TUBA1A, TUBB, TXN, TXNDC16, TXNIP, UAP1, UBA52, UBALD2, UBC, UBE2B, UBE2D3, UBE2S, UGCG, VCAM1, VCL, VEGFA, VEGFB, VIM, VIT, VMP1, WEE1, XAF1, XBP1, YBX1, YBX3, ZBED3, ZBTB16, ZBTB21, ZFAND5, ZFHX4, ZFP36, ZFP36L1, ZFP36L2, ZNF503, ZNF644, ZYX
